Paper: PMC11785925
Source: Rummagene, which extracts columns of genes from supplementary tables. Genes are given as human symbols even where the study used another organism, and not in the table's order.

Column: jci-135-164997-s202.xlsx-Sheet1-Endothelia
Genes (5): CDH5, ERG, ICAM2, KDR, PECAM1
